Paper: PMC5309821
Source: Rummagene, which extracts columns of genes from supplementary tables. Genes are given as human symbols even where the study used another organism, and not in the table's order.

Column: ncomms14385-s2.xls-Sheet1-Unnamed_7
Caption: Supplementary Data 1Catalogue of enhancer-associated insertions predicted by our pipeline, their predicted germline status, their predicted target genes, and their allelic read coverage
Genes (286): ABI1, ABL1, ABL2, ACSL3, ACSL6, ACVR1, AFDN, AFF1, AFF3, AKAP9, ALDH2, APC, ARHGAP26, ARID1A, ARID2, ARNT, ASPSCR1, ASXL1, ATM, ATP1A1, ATRX, AXIN1, AXIN2, BCL11A, BCL2, BCL3, BCL9, BCOR, BCR, BMPR1A, BRCA2, BRD4, BRIP1, BTG1, BUB1B, CAMTA1, CARD11, CARS1, CASP8, CBFA2T3, CBFB, CCDC6, CCNB1IP1, CCND1, CCND2, CCND3, CCNE1, CD74, CD79A, CD79B, CDH1, CDK6, CDKN2C, CEBPA, CEP43, CHN1, CIC, CLP1, CLTCL1, COL1A1, CREB3L2, CSF3R, CUX1, DDB2, DDX6, DICER1, EBF1, EGFR, EIF4A2, ELF4, ELK4, ELL, ELN, EML4, ERC1, ERCC5, ERG, ETNK1, ETV5, ETV6, EXT1, EXT2, EZH2, EZR, FANCF, FBXO11, FBXW7, FCGR2B, FCRL4, FEV, FGFR2, FGFR3, FGFR4, FHIT, FIP1L1, FLI1, FLT3, FLT4, FOXA1, FOXL2, FOXO1, FOXO3, FOXP1, FSTL3, GAS7, GATA2, GMPS, GNA11, GNAQ, GNAS, GOPC, GPHN, GRIN2A, H3-3A, HERPUD1, HEY1, HLA-A, HLF, HMGA2, HNF1A, HNRNPA2B1, HOXA13, HOXA9, HOXD13, HSP90AA1, IDH1, IKBKB, IKZF1, IL2, IL21R, IL6ST, IL7R, JAK3, JUN, KCNJ5, KDR, KDSR, KLF4, KRAS, LASP1, LCK, LCP1, LHFPL6, LIFR, LMNA, LMO1, LMO2, LRIG3, LYL1, MAF, MAFB, MALT1, MAML2, MAP2K1, MAP3K1, MDM2, MET, MLLT1, MLLT3, MN1, MPL, MRTFA, MSH2, MSI2, MSN, MTCP1, MUTYH, MYB, MYC, MYCN, MYH11, MYH9, MYO5A, NBN, NCOA1, NCOA2, NDRG1, NF2, NFATC2, NFE2L2, NFIB, NFKBIE, NIN, NKX2-1, NOTCH1, NR4A3, NRG1, NSD1, NT5C2, NTRK3, NUMA1, NUP214, OLIG2, OMD, PAFAH1B2, PAX5, PAX7, PAX8, PBX1, PDGFB, PDGFRB, PHOX2B, PICALM, PIK3CA, PIK3R1, PIM1, PML, POLE, POU2AF1, POU5F1, PPARG, PPFIBP1, PPP6C, PRDM1, PRF1, PSIP1, PTCH1, PTEN, PTPRB, PTPRK, PWWP2A, RAD21, RAP1GDS1, RARA, RB1, RBM15, RECQL4, REL, RET, RHOH, RNF213, RNF43, RPL10, RSPO3, RUNX1, RUNX1T1, SDHC, SETD2, SFPQ, SH2B3, SH3GL1, SHTN1, SMAD4, SMARCB1, SMARCD1, SMO, SND1, SOCS1, SOX2, SPECC1, SPEN, SPOP, SRGAP3, SS18L1, STAT3, STRN, SYK, TAL1, TAL2, TBL1XR1, TBX3, TCF12, TCF3, TCF7L2, TENT5C, TFEB, TFRC, TLX1, TNFAIP3, TOP1, TPM3, TPM4, TRIM24, TRIM27, TSC1, TSHR, U2AF1, WDCP, WRN, WWTR1, XPC, YWHAE, ZBTB16, ZNF331, ZNF521, ZRSR2

Column: ncomms14385-s3.xls-Sheet1-Unnamed_7
Caption: Supplementary Data 2Catalogue of enhancer-associated deletions, their predicted germline status, their predicted target genes, and their allelic read coverage
Genes (257): ABI1, ABL1, ABL2, ACSL3, ACVR1, AFDN, AFF1, AFF3, AKAP9, APC, ARHGAP26, ARID1A, ARID2, ARNT, ASXL1, ATM, ATP1A1, AXIN1, AXIN2, BCL11A, BCL2, BCL3, BCL9, BCOR, BCR, BMPR1A, BRCA2, BRD4, BRIP1, BTG1, BUB1B, CAMTA1, CARD11, CARS1, CASP8, CBFA2T3, CBFB, CCDC6, CCNB1IP1, CCND1, CCND2, CCND3, CCNE1, CD74, CD79A, CD79B, CDH1, CDK6, CDKN2C, CEBPA, CEP43, CHN1, CIC, CLP1, CLTCL1, COL1A1, CREB3L2, CUX1, DDB2, DDX6, DICER1, EBF1, EGFR, EIF4A2, ELF4, ELK4, ELL, ELN, EML4, ERC1, ERCC5, ERG, ETNK1, ETV5, ETV6, EXT1, EZH2, EZR, FANCF, FBXO11, FBXW7, FCGR2B, FCRL4, FEV, FGFR2, FGFR3, FGFR4, FHIT, FIP1L1, FLI1, FLT3, FOXA1, FOXL2, FOXO1, FOXO3, FOXP1, FSTL3, GAS7, GATA2, GMPS, GNA11, GNAQ, GNAS, GPHN, H3-3A, HERPUD1, HEY1, HLA-A, HLF, HMGA2, HNF1A, HNRNPA2B1, HOXA13, HOXA9, HOXD13, HSP90AA1, IDH1, IKBKB, IKZF1, IL21R, IL6ST, IL7R, JAK3, JUN, KCNJ5, KDR, KLF4, KRAS, LASP1, LCK, LCP1, LHFPL6, LMNA, LMO2, LRIG3, LYL1, MAF, MAFB, MALT1, MAML2, MAP2K1, MAP3K1, MDM2, MET, MLLT1, MLLT3, MPL, MRTFA, MSH2, MSI2, MSN, MUTYH, MYB, MYC, MYCN, MYH11, MYH9, MYO5A, NBN, NCOA1, NCOA2, NDRG1, NF2, NFATC2, NFE2L2, NFIB, NFKBIE, NIN, NOTCH1, NR4A3, NRG1, NT5C2, NUMA1, NUP214, OMD, PAFAH1B2, PAX5, PAX7, PAX8, PBX1, PDGFB, PDGFRB, PHOX2B, PICALM, PIK3CA, PIK3R1, PIM1, PML, POU2AF1, PPARG, PPFIBP1, PPP6C, PRDM1, PRF1, PTCH1, PTEN, PTPRB, PTPRK, PWWP2A, RAD21, RAP1GDS1, RB1, RBM15, RECQL4, REL, RET, RHOH, RNF213, RNF43, RPL10, RUNX1, RUNX1T1, SDHC, SETD2, SFPQ, SH2B3, SH3GL1, SHTN1, SLC34A2, SMAD4, SMARCB1, SOCS1, SOX2, SPECC1, SPEN, SPOP, SS18L1, STAT3, STRN, SYK, TAL1, TAL2, TBL1XR1, TBX3, TCF12, TCF3, TCF7L2, TENT5C, TFRC, TLX1, TNFAIP3, TOP1, TPM3, TPM4, TRIM24, TRIM27, TSC1, TSHR, U2AF1, WRN, WWTR1, XPC, YWHAE, ZBTB16, ZNF331, ZNF521, ZRSR2
